Gene lists read by software from the paper's tables and supplementary files (Rummagene). Names were converted to human gene symbols, whatever the organism studied; row order is not kept.

Genes (1763): PPP6R2, TMEM120A, CTTN, ASTN1, ETNK2, ADGRG6, MSANTD3, HDAC2, ATG13, BBLN, RTF2, CPA3, DTX3, SACM1L, INSYN1, TRIM27, SSC5D, ANAPC7, TMLHE, NKAIN1, PIAS4, HOXB4, SNX17, PINK1, GPR137B, ZNF316, IP6K1, ZGLP1, CLIP4, KIAA1549L, NCS1, ZFYVE16, ENPEP, KPNA5, SLC35D3, TMEM63B, KLHL6, GFPT2, FCHSD1, ZSCAN9, IL11, IGSF9B, EID3, FSTL1, TGOLN2, SHANK1, EFR3A, UBXN7, CCNDBP1, RAB18, RIC3, ENO2, RNF25, BAZ1A, PTPN5, NPHP3, RAB11FIP3, STX3, KLK6, MMP11, NYNRIN, BEX3, GPRC5A, DOK5, RBM20, PPP1R37, SLC4A11, ASPG, MPDZ, PARP3, PLD3, PTGFRN, MTMR11, SCARA3, CYRIA, SSBP2, PLPPR3, CTXN1, ARIH1, U2AF2, TP53BP1, MAP1S, FGFRL1, TM9SF4, HTATIP2, MEIS2, AUTS2, RAP1GAP2, NCSTN, TRIM54, MINDY3, PARP4, IGLON5, SDC2, CEP170, TCAF1, FSIP2, PRR32, STK25, PACC1, ATP6V0E1, SNX6, COL9A2, AP2A1, APEH, HMGA2, CD274, THAP2, CD300LG, OLFML3, TBL1X, COPG2, EIF2D, PIK3CG, BLCAP, HSD17B1, CCDC178, ARMCX2, POLR2A, RAMP2, TMEM258, DNAJB5, MAP1B, YIPF4, SOD1, CUL4A, GPC2, G6PD, ZEB2, LY75, CALCOCO1, TFPI, LARGE1, ADRM1, RASGEF1C, L1TD1, R3HDM4, ZNF117, CLIP1, EIF4A2, PCMTD1, SOX8, BIRC2, SPATA2L, ARSA, GLCE, C1S, STON1, MAPT, AAMP, SLC37A1, SNX19, SLC16A4, ENC1, CISH, OGA, CSRNP2, ICAM5, FAM114A1, GADD45GIP1, MCOLN3, TMX3, SALL2, PEBP1, CLMB, DNAJB4, TRAF2, SPINDOC, CKB, MVP, CHRNA7, CPNE1, ARL8A, PALLD, EXOC1, DCLK3, PCBD1, WDFY3, GRIA1, TMEM128, TMUB2, ANXA2, AGO3, KIAA1549, NPDC1, PHF1, UAP1, RGS6, MTARC1, SLC26A11, IGSF8, HCN2, AEBP2, HABP4, PAPSS1, KCTD21, LTBP4, RGMA, AHCYL2, HSPA1B, LARP4B, CYBRD1, PLXNA3, HIF1AN, SLC44A5, TMEM245, GSTM3, PPP2R5D, MLF2, VPS13C, IFT140, ADGRB2, DDR2, UBE2L6, DICER1, TCEAL7, SRXN1, TRIP12, RUSC2, EPB41L3, LCMT1, SEC16B, SCYL2, KDM5B, SP1, MIEN1, GRAMD4, NEDD4L, CHMP5, EHMT1, STRIP1, ASIC1, DLG5, CACNB1, OAZ1, DLG3, MIXL1, SERPINE2, TTC3, SLC75A1, ALKBH7, HELZ, GID8, ADGRL1, RCBTB1, HOOK1, TMEM14A, CAMTA1, CPXM2, GFM2, HDC, SNAP23, IL7R, YIPF3, ADNP, DPP7, FBRSL1, ZNF185, ERBB2, PMEPA1, IRF8, VPS41, PLIN2, GPBP1, TTC19, RASGEF1B, NCBP2, UBA5, MARCHF5, VIM, PHPT1, ZNF219, TMSB15B, SLC38A2, CELF1, SCT, CCDC102B, SAMD8, GNB4, LMBR1L, LSR, PIK3CD, C6orf141, RRAS, TNRC6B, RSPH9, USP10, PCDHB10, WDR26, KDM4B, ADK, CHD2, SFT2D2, ZFTRAF1, WBP2, ALPK1, CD4, ACIN1, NRP2, NICOL1, NSD3, JARID2, CACNA1H, DOCK11, PAQR3, COLGALT2, TMEM108, MEX3A, ERC2, ING1, TOP1, ZNF654, OCRL, USP34, MAGED2, KCNG1, SLC12A6, PDHA1, DCP2, NUP58, ZMYM3, CIB1, PIP4K2C, ZNF880, TAMALIN, ADAMTSL5, AKIRIN1, NOTCH3, SLC7A10, AFF4, TFEC, ELF1, SPTAN1, CALD1, NEO1, ABCA9, SLC39A6, KMT5B, FAR1, TNNT1, PHIP, MRAS, CAPZA1, DYNC2LI1, TOM1L2, PSD3, ZSCAN26, MPP2, FUOM, TRIM24, AIP, AGPAT2, CORO2A, FRY, DCTN4, MRAP2, PNISR, EAF1, EXOC3, PPM1J, METRNL, HNRNPH3, CCN3, TRIM9, AEBP1, CD53, TAF7, KCTD13, ATP6V1H, TTLL3, B3GLCT, FNDC3A, KIF3A, CRY2, BRD1, SPIN1, DDX17, MAPK10, GSTK1, TLR2, PCGF1, TNKS, ZNF385A, WIPF3, CD68, TMEM87B, PTOV1, PHC1, FAM241A, TAOK1, HPS1, BGLAP, HIF3A, SAMD5, ARHGEF6, JAG1, LYZ, KLF4, PHRF1, IL1RAP, PAFAH1B2, EIF1, EPHX1, VANGL2, NPTN, ABAT, CFDP1, ZNF234, MDGA2, KDM2A, FBLN2, FTL, INPPL1, ABCD4, SLC30A3, TMEM43, DNAAF4, GPS1, SFMBT2, LDAF1, UPF1, FREM1, UBXN6, GPX4, SELENOF, PPP1R14A, ATP6AP2, DDAH2, ORMDL3, PRRT2, KCNAB1, DOCK7, NFAT5, SAT2, SLC6A17, S1PR2, TRAF7, MMP24OS, TCF25, MAPK8IP1, GRB2, DUSP2, UBE2H, SALL4, SLC30A7, FOXO6, AKIRIN2, GYG2, MINPP1, FAM131A, LY6E, DCP1A, MEST, C19orf18, F2RL2, CPQ, ZMYND8, BSDC1, PIK3R1, DNAJB1, TUSC3, DLG4, FAM131B, DAZAP2, CCDC71L, ZFAND3, MYH14, ACER3, RNASEK, LRFN5, ACAD11, ADGRA3, CHD1, IRF2BP1, SPON1, VMP1, HAPSTR1, VLDLR, ATP6V1E1, TAS2R4, PIK3IP1, FBXO11, BMPR1A, NCLN, TMEM154, CCNI, TRPC4AP, BCL9, TRA2A, CCSAP, SPTLC2, MPO, SCG5, EDIL3, SUPT20H, UGCG, ACAP3, KMT2A, CDC34, MTMR14, RNH1, UXT, RNLS, LAMA1, EEF2, RSPO4, ST8SIA6, VGF, EPN1, ARID1A, RUNX2, SPART, MDK, PPP3R1, GBE1, LZTS3, PCMTD2, KIF13B, ATG7, MST1, CAP2, ZDHHC21, SYNGR1, DNAJC6, CORO1B, IRAK3, CALN1, MEX3C, SLC35G2, APBB1IP, MPPED2, CCDC88B, PLIN4, WBP1L, EXOC7, KIF3C, VAPB, USP48, KLHDC10, HMBOX1, TTC14, PABPC1L, MYL6B, SMO, ERF, MED13L, BRD3, ANO6, PCDH18, CCDC80, ATP1A1, TRIB2, MORC2, COPS7A, TIPE3, HERC3, PHF2, CFAP251, FHL1, CREB5, ZNF605, ADAM12, MYOF, VPS39, GDI1, TENT2, TAGLN, MED16, MFHAS1, GSDMB, DNAJC18, DSG2, RAB7B, DDR1, MXI1, ZBTB34, SUDS3, CNOT6, POLDIP3, PARD3, CRMP1, TTC17, EPHA4, MINK1, CLIC6, ARPC1A, DNALI1, DEDD, RHOU, MBNL1, AFAP1L2, NUFIP2, TMED5, NSMF, RBMS3, YRDC, ELP2, AFAP1, ANK3, ZNF606, GOLT1B, CASP6, CRHBP, TULP3, PTPN1, ZSCAN2, EPHB2, TMBIM1, MYL9, C2CD4B, POMGNT1, ZNF251, PPP2R2D, NAV3, RAB4B, STXBP2, ZNF410, GALNT17, SACK1H, DNAJA2, RBM25, PCDHB2, EEA1, C19orf12, SYK, STK38, ZNF516, SERPINB9, MNDA, CASC3, CD226, GPR153, CCDC146, SDCBP, TAGLN3, NFIC, STMN3, S100Z, DNAJC22, MAPK11, SERPINB8, UBR4, RAB7A, KLF8, NECAP1, CWC15, SAP30L, MSX2, NFE2L3, MARCHF3, TPD52, NCK2, TVP23A, TOLLIP, WIPF2, ZFP14, HECTD4, PLIN5, ATP8B4, PDCD6IP, DCAF7, BTK, PSMD9, C19orf33, ADSS2, ARHGAP40, GATD1, ANKRD27, NOP10, CORO2B, BRD4, LUC7L3, CEP170B, RNF220, CAMKK2, CYP7B1, EPHA1, ZFYVE27, MAGED1, PAFAH1B3, CSNK2B, CPLANE1, PRR14L, ZMYM5, VPS9D1, BRSK1, MFSD1, TUBA1A, PLPP2, PNPLA2, DHX30, GNAZ, SMCHD1, USF2, HACD3, RAPGEFL1, ATP8A2, ZNF579, ZFHX3, SERPINB6, MGA, EPHB6, TRIM44, PANX2, ZMYND15, CASP2, JUN, MYH15, RAB5B, TMEM115, INHBA, CNR1, FXYD1, CRACR2A, TBC1D20, CBY1, PCDH7, SLC5A4, MMP24, FXR2, TLE5, ACBD3, EGLN2, SBK1, ALDH5A1, EMC3, RAB2A, UFC1, TEK, PCGF3, CTBP2, CAMK2N1, DZIP3, TM9SF2, RAB3IP, KCNE4, CCNT2, ZYX, ENAH, SAP18, TRH, PROS1, VWC2, KLC2, SLC2A9, LRRC8B, PLEKHA4, COL9A3, ASPHD1, LNPK, RAB2B, EXOC6, PHF13, IGF2BP2, DSEL, TSPYL2, LIN7B, ATCAY, SPTLC1, CEACAM1, GOLGA8B, PCGF2, TERF2IP, SOCS6, ADRA2C, EGR1, MIPOL1, LMO4, GAP43, TMEM9B, EVC2, MXRA5, ARHGAP20, MED8, NCAM2, NAGS, SOCS5, PTER, MS4A3, ZKSCAN4, NUB1, SRP54, KATNAL1, LCOR, ARGLU1, FIS1, WHRN, TUB, KLF7, PLSCR4, PHF23, SPOCD1, BEND4, CDK5RAP3, PLA2G12A, EVC, UBXN4, DDA1, GPR173, CPAMD8, ARC, NISCH, LINGO1, RASL10A, BLVRA, MAP1A, CRABP1, C1orf162, PRSS57, KCNJ11, DGKG, SLC3A2, PLEKHJ1, LSAMP, KCNMB4, SERINC1, KCTD5, N4BP2L2, SS18L1, BMERB1, ITGAV, UCKL1, MBTPS1, SERPINB2, FBLN5, RIPOR3, ADRB2, PDE4D, ACTR10, SDSL, STARD4, POM121, VMAC, KCTD9, CBR1, CD70, C20orf96, KREMEN2, PLEKHH2, SPHK1, ZNF655, SAMSN1, INPP5E, GPALPP1, ASMTL, GNG12, RANBP3, CMYA5, AGO2, ADCYAP1R1, PAFAH2, TRNP1, ACBD6, RBM24, MED15, CBLN2, AKAP8L, MFGE8, NONO, ITCH, MRNIP, NECTIN3, NR1H2, RBM3, SPINT1, ARID4B, SH3GL3, NXPH4, BRD10, RAB34, REP15, ITPKA, HOMER2, RNASE2, YAE1, ADAM9, SRPX2, HADHB, KCND3, MEAF6, OTUB1, TRIP6, TFPI2, PLEKHG4B, PRR12, CYP2S1, NBL1, MAPK6, TXNIP, ZNF518A, PTPRB, CASS4, GPR157, MARCHF6, DGUOK, WHR1, C5orf15, TMEM45B, PGD, SEC14L2, DRAM1, SGMS2, NDRG4, RNF181, CYB5R3, TMEM98, XIRP2, DRAP1, WNK4, XRN1, STAMBPL1, FOXP1, SKAP2, GALNT10, SRP68, SIRAL2, TMEM59, RTL10, CHP1, BPGM, NPLOC4, STAC2, BHMT2, LRP1, ZMIZ2, MIER3, CAMSAP1, LURAP1, P2RX7, GNL1, NETO1, DCBLD2, FOXL1, PHF21B, KREMEN1, B4GALNT4, KMT2D, TUBGCP6, NPR2, HK1, RIGI, GPR107, KLF12, BRWD3, SACK1B, NDEL1, CEMIP, PLEKHB1, MARCHF7, GALNT16, SYT1, VAMP8, IL11RA, PITPNM1, PCDH10, S100PBP, PTS, ELOVL7, COTL1, RNF114, SATB1, DLK1, ARL11, CSNK2A2, CAPS, SHANK2, ZNF84, SPINT2, CYB561D2, PDZD4, AMOTL1, SGPL1, CLIC2, TUBB2B, PILRB, SLC12A4, NGRN, KCNQ4, OS9, SLC37A3, CA8, CAB39L, ATXN7L3, EDF1, STX16, ZNF581, SGIP1, CERS6, TEAD2, CTTNBP2NL, HOOK3, ATF2, SMARCD3, SGSM3, DOCK5, LIG3, ZNF106, HPSE, OLFM2, PIK3C3, PCID2, ACVR1B, NIPSNAP1, DOK6, HK2, ATXN7L2, COCH, SELENBP1, ZC3H3, PRRX2, NCK1, RUNX1T1, WIPI2, PPP4R3B, KDM1A, CDC42BPB, C1orf122, PAM16, EBNA1BP2, SERINC3, CCDC106, PMM1, PSD, BOC, ZFYVE1, CTSZ, AHR, AXL, CARS2, NECAP2, ECM1, AFF1, MARK3, EPPK1, PTPRS, DMXL1, SP110, MTCH1, TRIM71, TNFRSF12A, MROH6, EMC10, PPP1R10, DECR1, CA13, SRSF12, EIF2AK1, DGKQ, ASPH, SNX4, GRIN2D, MEX3D, RBM33, LMBRD1, ZNF177, ZC3H7B, CHORDC1, MEIS1, FZD7, KMT2B, ABL1, ARMCX3, ABCA2, RUNX1, MSI2, FBRS, PLEKHB2, LAMTOR3, PLSCR3, SGK1, AMIGO2, WDR13, SPG11, TINAGL1, EPHX2, NYAP1, FBXL2, MEGF6, GRHPR, CNIH2, NFE2L2, RING1, IL2RG, TXNRD1, CSF3R, GREB1, EML2, DYRK2, CCNL2, C14orf132, HEATR5B, DDI2, SLC18A2, CDK17, MCL1, AKR1C3, PTPRN, IFRD1, CUX2, RHOQ, RGS11, CLPTM1, MYO9B, CDK14, WARS1, KCNN1, ZC3H7A, RBP4, SLC9A6, KLC1, ZSWIM3, ERGIC2, SERTAD3, ZCCHC12, SP140L, DNAJA1, ST6GAL1, LIN37, WDR44, ARIH2, MAFB, LITAF, TAL2, SLC35D2, GABBR1, PDCD4, ZNF555, CYB5R2, FHIP1B, TP53BP2, NTRK2, GTF3C1, CDRT4, FAT3, MAPK15, PPP1R7, CNOT4, PTHLH, PCNX1, NAB2, UBE2R2, TNPO2, HDAC4, BCL10, CNN1, ZFC3H1, DYNC1I1, NDUFV2, PHLDB3, MYO7B, NXPE3, LGALS8, HTT, CERS4, TOB2, TBC1D10B, ELOVL4, TPD52L2, ATXN3, FAM13B, BCL2A1, DPYSL4, LRP4, GTF2F1, CXCL8, GNE, PROX1, ABCC5, RFX3, BAG6, RUFY3, DOCK10, KPNA1, DYNLT3, PARD3B, HMOX2, ADO, LGALS3, YTHDF3, NOL9, UHMK1, PYROXD2, BEX1, FILIP1L, TMEM185A, NFYA, RNASE4, HMGCL, DPF2, SRRM2, RND2, NFATC1, NCOA4, PODXL2, SLIT3, SPEN, SORCS1, ISYNA1, GCNT2, BST2, RASSF8, PMPCA, ZFP90, GOLGA3, IL33R, TRMT2B, CALM3, PPFIBP1, RAP1GAP, HHIPL1, CPEB3, RUFY1, SEPTIN5, PNKD, FBXO44, SPCS1, ASAP3, NNAT, RNF11, RNF40, SEZ6L2, RBMS1, B4GALT5, VPS72, HOMER3, KANSL3, ATP9A, AMMECR1L, ZNF382, NPAS1, COX17, CHD4, SH2B2, NT5C2, SLAIN2, C19orf25, TSC1, POLK, CHST3, RBPMS, KCNE3, AKAP12, GRIK5, FARSA, TCEAL9, TAX1BP3, LYST, CARM1, PRELID3B, FAH, BCORL1, FBXO28, DGKB, CYBC1, ITFG1, ZNF189, C5orf24, TUT7, STRN, DLX2, SMAP2, ZCRB1, TYMP, UNC13A, MMGT1, SOAT1, CLDND1, ICAM1, SH3BP5L, AP1S1, AMFR, FBXO38, MMP17, PI4K2A, CFD, TMEM54, H2BC21, SMARCB1, FOXK2, ARHGAP17, AHCYL1, ADGRB1, DYNLL2, PHYKPL, TMEM106A, MXRA8, ASPNAT, NUP160, PBDC1, AHNAK2, ACSF2, GATA6, ECHDC2, TCF7, AGO4, PCED1B, SLC5A3, SP100, SH3RF1, ITPRID2, TMED4, NUDC, SLC2A3, S100A8, STRN3, SGK3, PPP2R5B, PPP3CB, GABRB3, SMIM24, CNPPD1, CALM2, CRIM1, LRRC24, ACSL5, ZBTB4, TAOK3, RIT1, SUPT5H, LPIN3, NKAIN4, PPDPF, BICD1, PGAP1, MLLT6, SERF2, ERFL, PRICKLE2, DTNB, SERINC2, MGMT, STMP1, OCLN, CLDN12, MVB12B, PARD6B, CLSTN3, CHID1, GCH1, ESYT2, UCHL1, RGS5, SOX4, DCUN1D1, NECTIN2, LRP12, PLAT, GLI3, DMAC2, MGRN1, ST8SIA2, LIPG, COL6A1, PAFAH1B1, PLAC8, HDAC1, BASP1, TUT4, REXO4, SEC22B, NABP1, SEPTIN6, EVA1C, MAFG, PHF24, WIZ, KDM5A, APLP1, MGST1, MSRB2, EEF1A2, ESD, NDST2, LRRC41, RAB10, IRF3, COL6A2, MTMR6, NUMB, SLC25A20, ARF1, SRGN, NPFFR2, POLR2B, INTS6, KIAA0930, KLHL20, METTL26, BBX, CFAP144, HGS, CELF4, LASP1, CDCP2, HSF1, C1QL3, MTPN, ATP6V1G1, ZC3H13, ZXDC, AIFM2, ZFYVE21, PLA2R1, RAB12, TBCCD1, TMEFF1, FKBP8, BMP6, C1orf52, WSB1, AMOTL2, TRIM5, RAB11FIP1, QPRT, MBOAT2, CXCL16, DIXDC1, TRIM32, GFRA3, OTUD5, DAXX, GATAD2A, SECISBP2L, KLK13, ATAD1, NR2C2, PKN1, RBM26, BCAT1, ACSS3, GAL3ST4, IGF2BP1, ELFN1, C1orf216, TMEM35A, ABCB4, CAMK2B, IKBKB, TNFSF9, TMEM33, TSHZ2, APOE, SRPX, HOXB6, STAM2, ATF6B, PFDN2, LUC7L, REPS1, FNBP1L, LY96, KIDINS220, NIPAL3, JRKL, C3AR1, ATP6V1B2, REST, PGRMC1, BNIP3L, TIA1, ING4, USP27X, CTNNA1, MAP3K7, ATXN2, LIN28B, PPP2R3B, OGFR, CD2BP2, LPCAT1, ALG13, STUB1, PRPF6, C12orf76, RAB11FIP4, STK39, MATN3, UBA3, PAK1, SDCCAG8, MIMS2, MACROH2A2, MEDAG, RNF217, UBR2, NKX6-2, ZKSCAN8, ZNF691, WASHC4, TNIK, FOXJ2, ULK1, RFNG, FBXO21, KPNA6, ZNF286A, COMT, MED17, HMGA1, EXT1, NACAD, ERCC1, SNAPC2, CPED1, TMOD2, GRIK2, DIP2C, TRIM14, C19orf53, HP1BP3, OBSCN, TNFAIP8, SNX27, HSPH1, DOT1L, MAT2B, PTPRC, NEK9, CXADR, GPATCH2L, SLC12A8, STX12, A4GALT, ATXN7L3B, GPSM1, ZBTB17, ZNF638, MLLT3, PIP5K1A, AAK1, ZNF322, GPC1, PHF21A, DTX1, GNS, ZKSCAN1, MAPRE3, DDX56, UFM1, AKR1C8, KAT6B, MORN4, CSF2RB, CYTH3, LRRC4B, PPP1R1A, C1orf115, TGM3, EHD2, ZNF580, DDX5, ADORA2B, RSF1, SLC2A1, ALOX5AP, ATXN10, PYGO2, NDE1, TAF10, ZNF610, TEAD1, NKX2-5, AGO1, TSPAN6, INSYN2B, PALM, ANXA1, ITGAX, STX7, RAB22A, LRRC8A, WDR33, SEMA6C, SIL1, SPCS3, ERRFI1, MTCL2, HEXA, RTL8C, CLIP3, SYTL1, SCYL1, TBX3, MARK2, MDGA1, CERT1, BTBD9, PLD4, PFN2, AATF, PPP6R1, RTCA, INTS6L, NHLRC2, MAST3, SPATS2, NCKAP1L, PHLPP2, CADM4, RNF130, PTAR1, SMAD9, SHKBP1, GTF3C3, PLTP, RAB8B, SIPA1L1, HMGN1, ANKRD17, ELMO2, SNTA1, COL11A2, FEZ2, FLRT2, TSC22D4, TPP1, SYP, SNAPC3, GBP2, MAN2A2, CAVIN4, SCAF1, HDHD2, HAGH, OLFM1, ZMYND11, GRTP1, AKAP17A, PRR36, POLE4, EGR2, ARRDC4, SCARB2, CHLSN, SRPRA, UBE2A, SCUBE1, AXIN1, C11orf87, CDK20, NF2, OSGIN1, F2RL1, SHF, WDR83OS, GSTO1, CNST, TCEA3, ACBD5, ADA2, EFS, C1QTNF12, NSG1, GOLPH3, PMP22, ACHE, KDM5C, GAD1, SUPT6H, PI4KB, TRIM38, SPRED3, RAB3B, ZNF512, SLC25A36, GOSR2, SEC24B, SEMA3A, RCAN3, KAT6A, KCNF1, LRRC61, GSK3A, CALHM2, ZSWIM8, ABI2, SLC29A4, FLNC, PSPC1, FAM43B, LLGL1, SORL1, DUSP8, ATP6V0D1, CREBL2, MIDN, ZFHX2, NEK7, LRPAP1, IGDCC3, PTGR1, SLC35F5, FUBP3, SPATS2L, ABCC1, TOP1MT, DENND4A, NCBP3, PLIN3, STK26, PARP6, CYTH2, PDE1B, CACNG3, ACSL4, NPTX1, VCPIP1, CYB5R4, ACADVL, TENM3, B3GAT1, HOXB8, JPH4, PRKAR1A, MERTK, CHRD, MPV17L, PRDX6, NKTR, KCNH8, PRKAR1B, POGZ, SOS1, CDKN2B, SS18, FDX2, CRBN, RSRP1, ARHGAP10, IFI27L2, ACOT4, VPS13B, NIPSNAP3A, SNORC, TIAM1, LENG8, PAPSS2, AP2M1, LHPP, ERICH1, VPS25, STK35, DAB2, EPG5, HHEX, LRG1, NMT1, ZNF621, TAF1A, P2RX4, MYSM1, KDM6B, SBNO2, EFNA2, PSTPIP2, NLGN2, NOSIP, FNBP1, RNF214, ERI1, KIAA1217, MEPCE, SNCA
Column: mmc11.xlsx-genes_up_5_dox_conti_cl_7_9-gene

Genes (1880): WDR1, FBXW5, CMTM7, DIAPH3, EGFL7, FERMT3, LFNG, SERPINE1, GLRX, ABI3, CENPE, SLC35A4, PLXNA1, MTCL3, CLSPN, SMTN, CYSLTR1, ITGA11, PTPN14, PSME2, SLC1A4, ACOT11, NEDD4, IQGAP3, SAV1, EFCAB14, PSMG3, KIF18B, PKN2, FIGNL2, PLOD1, ZNF367, NBN, ST6GALNAC4, DDX39A, AK1, SYNE3, PCK2, OAS2, SIRT5, NPR1, DLGAP5, HECA, CDKL1, HSPB1, ALAD, PTTG1, PIGW, RAB11B, ROBO4, LRIG3, ZWINT, BIN1, TMC8, PPP3CA, DNAJB11, PLXDC2, UGDH, ITGA5, YAF2, PREX2, STX11, TNFAIP3, GRK6, HDAC6, ZNF710, POU6F1, FAM8A1, NDUFB6, CXCL5, RFC3, YIF1B, TNFRSF11A, PEAR1, TP53I3, MTFP1, SERPINH1, EBP, PLEKHO1, PRKACA, CDC42EP3, FBXL17, RPP25, NCOR2, PTGES2, FGD4, KCNC4, PYM1, PHACTR2, IRF2BPL, TOR4A, MT-ND3, PDZD2, TOMM40, GFM1, ZDHHC2, UBTD1, PHLDA2, MGAT5, ARRB2, ITGA6, DIPK1B, IRS1, NR4A2, FSCN1, BCL2, TNFRSF10D, IL4R, NLN, ALDH3A2, ANPEP, SPRED2, MAGEH1, ETHE1, TNFRSF1B, N4BP2, ABHD12, FAM107B, TP53INP2, NSD2, ATP5MC1, S100A4, TCN2, ATOSA, MTMR12, HIPK2, CENPK, HIF1A, HERC5, LYSMD2, PLOD3, MAPKAPK2, NCALD, SLC35E3, PAICS, RCBTB2, DHCR7, HGSNAT, NOVA2, GINS1, PLEKHG3, ACKR3, CCDC34, CENPT, REEP3, EVA1B, USP31, GLS, GRPEL2, RHEBL1, MCAM, CALM1, MAST2, VILL, RMI2, MYO1B, CENPM, SLC48A1, TSPAN13, RNF168, CISD3, CD200, CCDC88C, MYO5C, PRPS1, MGST3, DCBLD1, TLNRD1, RASIP1, CRACDL, ADGRA2, EVA1A, SLIT2, TNFRSF21, LIMD2, CDC20, NUSAP1, ETV1, FUCA2, S100A6, KRAS, DLAT, FIGN, ARHGAP27, PGGHG, PPP1R16B, ST8SIA4, COL4A1, TAGLN2, PSAT1, SEMA4C, PALS1, SQLE, HYOU1, SCARF1, APOC1, CAMSAP2, TWF2, CAPN5, BMF, NLRC3, LDLRAP1, BMP1, LATS2, PECAM1, PLCXD1, INKA1, ZNF532, FYN, DGKH, AP1B1, PTMS, MAGEF1, CPNE8, ACSS1, GCLM, SLC16A3, ZNF704, PCDH1, PRDM1, SNTB1, ECSCR, PCYOX1, EPHB1, DENND1B, KBTBD11, PRKD2, FAM124B, EFCC1, PELO, COMMD7, LRP10, DNAJB9, ELF4, ZYG11B, SEC14L1, SLC12A2, DENND4C, HSP90B1, NPC2, DAPK3, MTHFD1, PCGF6, A2M, FLNA, INCENP, ITGA10, STOM, XYLT1, JPT2, PRKAA1, HDAC5, NDUFS5, HDGF, NCAPG2, TIMP1, F2RL3, LAPTM5, LTBP2, NIPAL2, PLCL1, METRN, GRINA, COLGALT1, GPRC5C, ZFP36L2, INSIG1, PEG10, IFITM10, PDIA6, ADGRG1, THOC7, NCF4, THBS1, IDE, GLRX5, ZNF608, FASN, PPP1R9B, CCNJL, ACTN4, TFE3, NLRP1, ZBTB18, DEAF1, TIMP3, EEF2K, KIF14, ZNF205, SOCS3, TMEM63A, FADS1, FBXO43, TPM1, ITGA1, CSE1L, PRCP, ZCCHC14, PRSS23, ADGRE2, DCK, GPIHBP1, SNAI2, CTSD, POLR2H, KLF6, TMEM97, MAP2K1, GPX8, RCN1, HECW2, ST6GALNAC3, SLC27A3, ACTB, B4GALT1, RAP2A, TSPAN18, ATP5MK, KDSR, R3HDM1, PTK2, ZFP69B, PKP4, RAP1GDS1, SMIM14, EHBP1L1, TNIP1, FBXL7, MICAL2, NRROS, CTNNB1, AMOT, LENG9, KIF21A, CYFIP2, CAV1, HES6, SMIM29, CHAC2, FDPS, RLIM, CLEC14A, KLHL4, DTNBP1, LBH, ROBO3, TNFRSF10C, ESYT1, CTNNAL1, PCCA, TCF15, GFUS, ADAMTS10, SRSF8, TTC13, BEX5, CBX3, DEPP1, SOX5, NEURL1B, JPH1, KCNA5, CCNYL1, PRXL2A, ACTMAP, IFIT3, ZBTB46, RAP2B, FXYD6, MGAT2, TMC6, SH3GLB1, LYVE1, SHANK3, NECTIN1, WFS1, TXNDC5, TNFRSF1A, RGCC, PANK1, FZD5, MDC1, RAC2, TGFBRAP1, ANP32B, TMBIM4, TSPAN4, LSS, CENPX, CPXM1, GALK1, RB1, TNFRSF4, HPGD, PDIA5, RFLNB, MAP4K5, PDGFA, H2AX, MAP2K3, TPP2, IER3, PCNA, SPRY1, RTN4, GDPD5, SOX17, PDE6G, PHLDA1, TUBG1, POLA2, CAVIN3, GMFG, VASP, GABRR2, SPRED1, NEK6, WWC3, CAMK1, RNF213, ANXA7, SEMA7A, PC, SIAH1, RICTOR, GYG1, LCP1, MT-ND1, RAB31, SPIN4, ZNF326, CPNE2, PTPRM, KANK3, CD9, DAAM1, PRICKLE3, SCD, RNF19A, ENOSF1, NMRK1, EFNA1, MKNK2, PLAUR, KCTD12, BARD1, NEK2, SH3TC1, SH2B3, CNRIP1, MT-ND2, SKIDA1, RIPK2, TRIP13, KIAA1586, HPCAL1, PGAP4, CTNND1, NUAK2, BCL2L11, AARS1, AR, PIGK, EPHX4, LSM4, ACAA1, NDUFA6, TMEM205, OLFML2A, CDC42EP2, VAV2, FAM78A, FAM174B, MBNL3, FCMR, FURIN, KIF26A, DENND3, SGSH, PLEKHA1, NHSL3, MT-ND4L, GRPEL1, RIMKLA, CAPN2, CERK, PTGER4, RDX, SLC25A5, CUEDC1, ABTB3, KCNQ1, RHPN1, ARHGAP45, CKAP2, LAMA4, MFNG, DDIT4, SNRPN, RAB11FIP5, JAZF1, CCDC88A, SSRP1, ANTKMT, CHD3, FZD4, SH3PXD2B, STARD8, ASAP2, CCDC122, GALNT7, SPC25, CHKA, B4GAT1, MIA2, NANP, ENTPD1, PNPLA3, SPECC1, ADGRL2, MYH9, RAI14, SULF2, SLITRK4, ARHGEF15, OGG1, CTSL, AIG1, SHCBP1, NCAPH, CORO1C, STK16, CDK2AP1, SACS, ADCY4, SHC1, ABHD14A, EVI5, DNM3, BCL3, IL16, MCM4, NUAK1, MTUS2, CAPZA2, PEAK1, SMIM19, LIMK2, SYT14, ROCK2, HYLS1, PLPP3, KATNAL2, DGLUCY, CH25H, AP2S1, PRDX4, RWDD1, TPD52L1, ZNF639, TRIOBP, DPEP1, PSMB8, H2AZ1, CNDP2, CCDC102A, GEMIN7, MYCT1, LYN, ELL2, HLX, NIBAN1, JCAD, PFKP, NUDT8, TSPAN2, CLASP2, FAM219A, MAN1A2, SYPL1, TRIAP1, VAPA, MSANTD2, UBE2E1, CABLES1, EDEM3, SLC16A6, MANF, KAT2B, SLC9A1, BAALC, CYB561, KIF5B, UBE2T, RBM38, GPR85, RGS16, CARD19, ASPM, WIPI1, TACC3, HERPUD1, RCAN2, GRAMD1A, LRRC8C, OGFRL1, SNRPB, RRAGA, ARL15, HTRA3, NABP2, DSCC1, DPY19L4, SLC2A4RG, UTP25, PTPN4, SERPINI1, DLL4, USHBP1, CARHSP1, FLOT2, USP22, IMP3, JUP, TTC39A, YY1, ARRDC3, LCP2, PLXNA2, MXRA7, ACAA2, PCMT1, TXNDC11, TBC1D31, LBR, UCHL5, STC1, SH3PXD2A, MARVELD1, ROBO1, PLP2, MYRIP, ABHD8, ACACB, BUB1B, SFXN3, PODXL, GPRIN3, S100A16, TGFB1I1, RARA, GMFB, DHRS7, DYSF, SNTB2, TRPV2, BMP2, TCEAL3, PTGES3L, PUDP, YPEL3, FNTA, MAST4, PLEC, TIPARP, MAPKBP1, GNAI2, PPP4R3A, CSRP2, CMC4, PARPBP, TCF19, PALD1, DENND11, NINJ1, RNF13, B3GNT2, PHLPP1, ADGRF5, APBB2, NOX4, FRAT2, KIF2C, MT-ND4, TST, TROAP, NIBAN2, MAP4K4, LAMB2, PGF, AACS, DOK3, FRMD4B, TRAM2, MOB3A, CHST7, STRBP, NAV1, WNT5A, TAPBPL, MND1, ID3, CFAP161, LRFN4, CYCS, IRF1, NCKAP1, PLBD2, EGFLAM, RASAL3, NBEAL2, XPO6, ESAM, FBN1, VIP, PTPA, MROH7, MEX3B, ARHGAP18, NME2, PCSK6, DPYSL2, HOPX, MGST2, SLC7A5, KLF13, MMP14, AMD1, GNG5, JAM3, GAS2L1, RGL1, WASF1, ADAMTS9, LAMA5, NET1, RPRD1A, PFN1, LGALS1, HEY1, DOCK4, SLC18B1, LPL, TMEM53, ULK3, CXCL3, BCAP29, SETBP1, OSGIN2, PRKCH, ATP8A1, HDAC9, TGFBR2, MYCBP2, SIPA1L3, TMX4, AJAP1, AGAP3, TNS2, DNMT3B, CITED4, CD6, CMAS, NRARP, PPIC, LMO7, EPB41L2, LONRF3, TUBA4A, SPAG5, MELK, RWDD2A, ITPK1, AP2A2, INPP1, CHCHD10, BCAR1, AFDN, IL3RA, TACC1, INF2, RHBDF2, TYRO3, H2AC8, EFNB2, ATP6V0A1, ABCG1, PTPN7, FAM3C, APMAP, TNK2, NAA80, VEZF1, NUDT15, CDCA8, PDIA3, ERGIC1, CCDC85B, ABHD2, ENDOD1, ZC3H12C, MAD2L1, FES, PRDX1, TCIRG1, RHOB, RAPGEF2, S1PR1, CEP135, RYBP, PPIB, MMP2, SCAMP5, MYL4, LMF2, ACOT9, RELL1, ARHGEF17, ZDHHC24, CDC42SE2, TANC1, HNRNPF, FAM167B, UNC5B, ABHD12B, MARK1, PPIL3, MEF2D, FN1, NTS, TPGS1, BAHCC1, PHF19, PPM1H, FDX1, LACC1, SLC39A13, TAOK2, ZNF114, CD81, AQP3, HS6ST1, GALNT1, C6orf47, CTH, SMYD2, EGR3, PRIM1, MTFR2, HMGN5, AFAP1L1, YWHAZ, CAVIN2, ABCA3, CYREN, EXOC3L2, DHX9, TSKU, PI4K2B, FGD5, SMC2, ZNF398, EOGT, FHOD1, SMOX, HSPA5, KHK, NTMT1, DAB2IP, CENPA, DENND6A, ACVRL1, ARHGEF16, FOXO1, SMIM15, COL5A1, PTTG1IP, DEK, NUF2, PLD1, RERE, DUSP22, ENDOG, IL32, TSPAN9, CYP1B1, TIPE1, LCLAT1, CTHRC1, SLC35E4, PPP1R13B, LGI2, CDC50A, SLITRK5, DOCK9, ADM, IL1A, GNGT2, ANGPTL2, NFKBIA, CSRP1, UQCC3, FH, PIM1, RTKN, TSC22D1, GPC6, SPAG1, DEPDC1, FAABTP, SLC50A1, GNA14, PPA2, ECI1, MT-CO3, TRIM2, DIAPH1, FMNL3, IFITM3, PBX1, HES4, GLYCTK, REPIN1, EHD4, TM7SF3, HMGB3, GFOD1, STX6, TK1, NDUFV3, UBASH3B, CD99, ABRACL, ACAT2, FAM171A1, PTK7, ATP5F1B, STK10, ETS1, SFT2D1, PDE8A, CCNA2, C8orf58, PKIG, CD34, PLEKHG5, GATA3, STIL, FBXO32, FAM43A, FBLL1, TRIM65, MPG, RAD51, MLKL, CCNF, SLC46A3, SYNJ2, DCUN1D3, PLVAP, BMPR2, NT5DC1, GGH, NFIL3, ARAP3, ABCB6, POGLUT3, NOTCH1, LYRM1, TXLNB, GPAT3, ITM2B, YBX3, EFEMP2, STEAP1B, HBEGF, LOXL2, ARHGAP25, N4BP3, CAAP1, TRAK2, C12orf75, BUB1, DTNA, TRAF3IP2, RRAS2, IGFBP3, PLEKHO2, LTBP1, ZBTB47, LRATD1, ARHGAP29, KIF4A, CCND1, STING1, OSMR, FHL2, UNC93B1, CLIC4, IRAK2, CD109, PPP1CC, C9orf43, EHD3, PER1, YEATS4, UBE2K, SLFN5, P3H4, CAVIN1, GSAP, ATP5F1E, CDH5, MORF4L2, ILDR2, RRM2B, CD93, MCMBP, ZDHHC16, HMCN1, WT1, TSPAN7, STIM2, WASL, KLHDC8B, TMEM181, ZMIZ1, PRDX5, TGM2, NEK3, VSIG2, RHOH, PKM, MANSC1, TGFBR3, RGS2, CTSB, RASAL2, AKTIP, HOMER1, NLRC5, THY1, EMCN, CKAP2L, NRGN, YWHAG, MYO6, SCAMP2, SLC44A1, GMNN, TYMS, DENND5B, COL13A1, PPM1F, SLC39A14, LMO2, ESPL1, CD55, ROMO1, DUSP7, GGT5, PHKA1, GALNT6, XRCC1, APLN, ZWILCH, PIK3C2B, NCAPG, ZDHHC14, ACTR3, ZCCHC24, CCNE2, VANGL1, SYNM, UCK2, TSPAN15, PREX1, ITM2C, ACE, DOK2, CRY1, CTDSPL, PTP4A3, SWAP70, FZD8, MCUB, SLC39A8, RGS3, AVEN, VSIR, SSH1, MFSD11, EID2, TBXA2R, KLHL2, OAZ2, VKORC1, TMSB4X, MT-ND6, MEF2C, ECT2, CNOT12, IFFO2, OSBPL3, WWTR1, P2RX1, IQSEC1, RASSF2, TLN1, HASPIN, EML1, BTBD19, AP1S2, SH2D3C, ZDHHC20, ANKRD28, P3H2, DCPH1, QPCTL, PCBP1, PBK, CNIH3, ACOT7, CRACR2B, CNPY3, MGAT1, CEP68, USP6NL, C1QTNF6, NDUFA12, MARCKS, SRD5A3, C11orf24, MOV10, CSGALNACT1, PIP4P2, PRXL2C, NFATC2, FZD9, KCNN2, SH3BGRL3, MRC1, VCL, SULT1C4, NID1, ANLN, TPBG, REPS2, MMRN2, AKAP13, SLC43A3, GTSE1, CNN2, MT-ATP6, KLHL5, UHRF1, TIMELESS, NANS, SLC7A1, ENG, EXOC5, PPARGC1B, KRT10, MAFF, TMEM44, CDC42BPA, AURKB, COX6C, SKA1, MBNL2, ADAMTS1, TIMP2, ATP2B1, KIF22, PJA2, TLCD3A, DTYMK, IL21R, PDK4, HYAL2, ID2, PKDCC, INTS8, AIDA, ST3GAL5, GYPC, PXDN, SETX, EXOSC8, INPP5A, VAV1, BTG2, ARPC5, SMAD1, CLIP2, TBC1D8, OTUD4, APCDD1, FANCA, KPNA2, TSC22D3, ASB9, TIE1, SDC3, WDR76, PLA2G15, CMKLR1, NHERF2, MT-ND5, CLDN5, SLC29A1, CEP55, SIPA1, ATAD5, ANKH, TPX2, FHIP2A, JAG2, DNAH14, KLF10, SPTBN2, CDH13, SCFD2, ITPRIP, MYO1C, ACSL1, F8A1, BID, EEIG2, HELLS, FYTTD1, SEPTIN9, RRBP1, CPT1A, GSN, MCM8, CFAP298, MAMLD1, PCDH12, NDUFA2, VPS37B, SELENON, CD151, SUSD1, CEMIP2, CRIP2, GNG10, QSER1, CDA, DNAJC3, MIDEAS, NOS2, CUTA, TMCO6, ITGA2, RHOJ, NRP1, WDR62, RRM1, FZD6, SF3A3, RECK, SKA3, RFX8, RAPGEF5, DHX32, PGAM5, TPM4, GNG2, HJURP, TACC2, JOSD2, EMC9, SPNS2, RASSF9, PDGFD, TMEM37, MCC, CLEC1A, CAPNS1, PRPS2, KIFC3, KIRREL1, HPF1, SH3GL1, LIMCH1, DYNLT1, STARD13, DSN1, DGKD, PPIF, MAPRE2, HSPB8, SMC4, MMP25, HSPG2, FAM89B, MYLK, CRAT, FIGNL1, ETS2, SIPA1L2, SCRN1, CD2AP, CRELD2, ASF1B, RAPGEF1, VWF, RHOC, ARHGEF26, PINX1, CBX6, CDK2, NAGLU, MSN, SLC39A10, DHFR, LRP11, JUNB, ILK, CHEK1, ZBED11, DSTN, UGGT2, PIGA, SOX18, MGAT4A, EDN1, EFNB1, FNIP2, TTK, HSPA12B, CA2, EMP1, KCNJ2, SLC20A2, USP28, SOX7, ATF3, S100A10, CLDN1, TMEM163, RHOG, BCR, CAP1, MYORG, GPSM3, RAVER2, CENPQ, ZNF318, FLNB, SEMA6B, APLP2, HS6ST2, GOLIM4, OSBPL10, SLC9A5, AGPAT5, CYC1, NES, EPHA2, PIP4K2A, TADA1, COL4A2, NQO1, COL21A1, ZNF467, ZNF366, HMGN3, ATP2A3, STS, MYL12A, PRKCI, ANKS6, DENND2B, ME1, JUND, NDFIP2, DNAJC10, MAP1LC3A, CHRM3, SMPD1, CXCL2, SOCS1, FRMD4A, SLC7A7, ARHGAP6, USP13, KIAA1671, CENPP, SLC71A2, POLQ, PHLDB1, GSDME, RCSD1, ZBTB1, ADCK5, FARP1, RAPH1, SRRD, UBE2D2, TIGAR, SH3D19, IRAK1, TNFSF10, GAB1, ABCC4, FAF2, FAR2, CSNK1G2, PTPN12, IVNS1ABP, CHST14, MAML3, IKBIP, ZNF792, RAB24, TIPIN, BHLHE40, CHMP2B, LAMC1, FKBP9, ERBIN, MASTL, DCTD, EXD2, CXXC5, ARHGEF1, LXN, FABP5, APLNR, PCDHGC3, SNX30, NUP210, GNA11, RAB3D, NUDT14, MMP15, CRYBG1, PSIP1, ANXA6, RNF139, P4HA1, MT-CYB, FTH1, RMI1, MYZAP, SSBP4, ABLIM1, HES1, MAFK, STN1, KITLG, EXOC3L1, CDC25C, GULP1, SSH2, AHNAK, NR5A2, HMMR, CENPW, CD276, PIEZO1, PHF11, SYAP1, RAD51AP1, SUV39H2, AMER1, UXS1, SLC16A7, DNAJB2, RAC1, COL27A1, CHST2, CENPU, F11R, FCER1G, PPP1R18, ARL2BP, ECE1, RFC2, IL4I1, BIRC5, LAMC2, BOLA3, CLOCK, NTHL1, WIPF1, SLC66A1, NLRX1, BTBD3, FRA10AC1, KANSL1L, PEDS1, BTBD6, NDRG2, TSPAN5, PLXND1, SEPTIN11, TMEM64, SLC4A8, CHST1, GNPDA1, ZDHHC4, CMIP, NUDT3, SH3GLB2, SVIL, GAS1, MYH10, VASH1, ADAMTS7, ELOVL6, MPZL1, TNS3, SCML1, CSRNP1, SCN9A, NRCAM, GJA4, PDGFB, B3GNT5, ELF2, IRAG1, MT-CO2, SNX9, PDIA4, FRMD8, NEIL2, MYADM, CDC45, IGF2R, GTF2A2, GZMA, SACK1D, THSD1, ELMO1, GNAI1, IFITM2, DUSP5, MDM2, PGM3, YWHAH, CCNB1, EMILIN1, SLC20A1, BGN, NPR3, RPIA, COBLL1, EMP3, GALNT14, MTSS1, PXDC1, BBC3, TRAM1, SH3BP2, VARS1, ADORA2A, HNRNPA0, PACS2, MPRIP, SNX3, RNF166, NR1D2, LMNB1, TMEM256, YWHAB, EIF4EBP1, C20orf204, PTPRE, RMND5B, SMIM3, SFRP1, GALE, CES2, CHRAC1, DNAJC1, SAPCD2, PIEZO2, FBXO10, FAM3A, ZMAT3, PARP12, SPARC, NR4A1, RARG, MYO1E, POC1A, SLC37A4, CDKN3, ISG20, SGO1, LRRC32, PLS3, NOS3, XIAP, MECOM, CXCR4, XKR4, EHBP1, TEX264, ERO1A, CD82, ARSG, DYNLT5, MICALL1, CDK9, MB21D2, RNF141, PTCH1, ARL4C, FHL3, MAP3K8, CD63, NID2, SUSD6, TGFB1, OAS3, LNPEP, LRP5, ST3GAL2, GIMAP4, SNCG, GRK5, SLC16A13, XPOT, IGFBP2, BACE2, LGMN, OIT3, PLCL2, STAB1, TMEM117, SOX12, HSP90AA1, ARHGEF10, MPC1, SCARF2, TRAF1, SERP2, OAF, THBD, LPAR6, CDK1, BRF1, TM4SF18, CASK, FLT4, EIF2B2, BMP3, PIMREG, PLEKHG1, CASKIN2, SNX7, PDLIM7, PRDX2, CCDC85C, UQCRFS1, GP9, MYO18A, FADS2, KANK2, TXNDC17, PLCB2, ZFP36L1, AHDC1, SLC31A1, MYO19, CDC42EP1, CDYL, CD40, MYBL2, ESM1, ACTN1, TMEM123, CRPPA, NEIL1, RIPOR1, ZFP69, LMNA, OIP5, TMX1, ZNF69, SCN1B, MICOS10, BCOR, OPTN, DOK4, SNAP25, ATP13A2, TNFAIP2, ARHGAP23, IFIH1, RILP, TANGO2, NR4A3, CHST15, RALB, CFLAR, GIT1, RAPGEF3, ST6GALNAC6, SLC38A1, SLC27A4, LSM14B, VOPP1, SOCS2, MTSS2, ANTXR2, SPTBN5, CYP51A1, TMTC4, CCAR2, RXRA, GXYLT1, EGLN3, SHISA4, PRMT2IP, NLRP3, CACNB3, UBTF, ORAI1, GPR68, SMIM12, PRR5, LRRC45, WDR55, COX7B, GRB10, VAMP2, ZBTB8A, DIS3L, ARHGEF28, CCPG1, PRR5L, TDRKH, SNRK, DGKZ, FCGRT, POU2F2, SSR1, S100A13, CST3, EPAS1, AKNA, DCLRE1B, EPB41L4A, BRCC3, TMEM204, ATOX1, AMPD3, AHRR, PDE2A, DBI, CNIH1, RASA3, S100A3, CNN3, ULK4, UACA, TMEM184B, CYYR1, CADPS2, PSMG1, PACSIN2, NDST1, TP53I11, EZR, TRIM47, SORBS3, MMP9, RAC3, UPP1, KIAA2013, CLTC, TMEM39B, MAZ, PPT1, NUDT22, KIF20A, PROCR, RALGAPA2, RNF149, SORBS1, KCNN3, CLTB, RNF125, C16orf89, PIGX, TPCN1, RIN2, KPNA3, TMEM255B, TNFRSF25, MAN2A1, PHACTR1, RCN3, CYB5A, BRI3, ARID3B, PDLIM5, SLC25A15, PARVA, DOCK6, ITGB5, DIPK2A, ME3, MAP7D1, DTX4, SAMD10, MTHFD1L, GLRX2, SELENOH, NRM, SLC38A10, LZTS2, ITPKB, DIPK2B, TBC1D14, ANXA5, TMCC3, ITPR3, UBALD2, SGCB, ZEB1, ADGRL4, ZCCHC3, GPR146, CNOT6L, SPC24, KNL1, KRI1, COL15A1, CIAO2B, TPST2, RHBDF1, PHB1, RNF157, UBE2J1, HDAC7, DST, MAN1C1, NEDD9, ADAM15, DEPTOR, RHEB, TIMM17A, DOCK1, ARHGAP1, GDF11, LGR4, BRMS1L, RNPEPL1, ARPC1B, LIMK1, CYTH4, TBKBP1, KDR, ITGA3, RND3, S100A11, BTG1, CSGALNACT2, LAGE3, RIOX2, RASGRP3, PLK4, TARS1, MAGI1, PRR7, LAT, SLC49A3, TPRKB, TTC38, TTYH3, PRKG1, TRIM8, SMAGP, TADA2B
Column: mmc11.xlsx-genes_up_dox_5_disc_cl_7-gene

Paper: PMC13714367 (part 3 of 3)
